Paper: PMC7564033
Source: Rummagene, which extracts columns of genes from supplementary tables. Genes are given as human symbols even where the study used another organism, and not in the table's order.

Column: main.nxml--Target_antigen
Caption: which the target antigens are more accessible for circulating ADCs compared to solid tumors84. **Table 2**  Antibody drug conjugates (ADCs) in phase III and phase II developmentDLL3FOLR1EGFRTrop-2CD37CD56CD19CD138MesothelinCA6gpNMBPSMACD22ABT-700LIV-1ENPP3
Genes (12): NCAM1, FOLH1, SDC1, CD22, CD19, CD37, FOLR1, DLL3, EGFR, CA6, SLC39A6, ENPP3
